Paper: PMC9127228
Source: Rummagene, which extracts columns of genes from supplementary tables. Genes are given as human symbols even where the study used another organism, and not in the table's order.

Column: fbioe-10-794389.nxml--Clone
Caption: highest affinity with 5.85 nM, whereas K9 showed the lowest affinity with 43.1 nM (**Table 1**)  Affinities of isolated TAMR antibodies determined by BLI measurements using His6-TAMRK9K13K15K17K22K24K26K27K28
Genes (6): KRT15, KRT17, KRT24, KRT26, KRT27, KRT9
